Paper: PMC12273276
Source: Rummagene, which extracts columns of genes from supplementary tables. Genes are given as human symbols even where the study used another organism, and not in the table's order.

Column: 13046_2025_3474_MOESM2_ESM.pdf-7-Unnamed_1; 13046_2025_3474_MOESM2_ESM.pdf-7-Unnamed_4; 13046_2025_3474_MOESM2_ESM.pdf-7-TAP2
Genes (6): PCSK9, MEX3B, DDX60, RFX5, MAL, MYCL

Column: 13046_2025_3474_MOESM3_ESM.xlsx-Supplemental_Table_S4-Unnamed_8; 13046_2025_3474_MOESM3_ESM.xlsx-Supplemental_Table_S4-Unnamed_9
Genes (2439): FOXM1, CCL5, ZHX1, KIZ, MYBPC2, YES1, GRAPL, PAX3, DDX52, NAT9, SLCO2B1, CSF3R, HLA-DMB, ZC3H12A, CDYL, TEAD3, DDX60L, ARFIP1, LDOC1, HNRNPL, SKAP1, ABCA1, MRS2, CYTH3, GSX2, NAP1L2, SIPA1, DSE, NPFFR1, KLHDC7B, CCDC69, ZC3H13, EVI2B, IPCEF1, FAM221B, NSD2, PHKB, ERP27, DLGAP5, CD72, GAS6, DDX56, TPCN2, MYLIP, PECAM1, LIG1, GLO1, KCTD1, CD84, SEM1, EEF2, ZNF217, BCL3, TUBB, BTK, SPAG9, OR5B21, GATAD2A, ZNF587B, RINT1, SRM, KLHL6, ADGRG5, TYROBP, SOD2, NCF2, PTBP3, FDCSP, PRKCQ, SLC6A8, ERI3, TFAP2A, TOR1AIP2, TNFAIP8, OSMR, RIGI, CHST15, IFT56, CPAP, OGA, NMRAL1, MATK, ANKRD44, ATP2A1, CR2, PIAS2, MPPED2, NME4, SUSD4, VARS2, XKR4, RNASEH2A, PRKCH, DCAF13, HLA-DPA1, KNOP1, ANKRD33B, SIT1, SEL1L3, LDHB, NUP133, DENR, MAN2B1, CLEC2B, NR2F6, NELFCD, HOXC4, ERF, IRF8, PDLIM1, SLFN13, ECE1, TBX21, PLP1, MAVS, CES4A, SOX2, TCF7, HOXD3, FCRL5, ANKRD39, HSF2BP, TBC1D10C, COL6A3, CCDC88C, MRPL51, GJA3, GPI, SUGT1, GMIP, C6orf89, CCR4, SMARCA4, WDR3, CD3G, NME8, ZNF496, GRAP2, BNIP1, TRIM14, RACGAP1, RTL8A, DNAJC22, SPDYE18, GCH1, GPCPD1, ITGA4, C1QBP, GRK6, RPL7L1, CLEC7A, DGLUCY, SELE, GPR174, MED4, RITA1, FN3K, BTN3A3, CERKL, FSBP, IGL, SETD4, LTBP2, SAMD9, SH2D3C, GPSM1, SPC24, CDNF, ARHGEF18, SLC41A2, ATOSA, DEK, MBNL2, DENND1C, KHSRP, ZNF3, HEATR1, ZNF362, HOXA4, MED19, RASGRP1, AGAP1, CD40LG, NCF4, CATSPERB, RBL2, ABAT, IRF2BP2, PPT2, CYTH4, DISC1, NAA15, YTHDF2, MRPL42, MYBBP1A, SUN2, ZNF107, ECI2, CTSB, NRXN3, KAT6B, VAV3, ZMAT1, TTC3, RASGRP2, LAMC2, JARID2, URI1, SYNJ2, UTP14A, TNFRSF1B, IRF5, TOMM20, RBFOX2, TRIQK, BASP1, DPP4, ACAP1, PHLDA1, CORO1A, PIK3R6, AOX1, SDR42E1, CCSER1, ILRUN, DCAKD, ATG7, SMC6, CTHRC1, ACOXL, TCFL5, CR1, UNC13D, C7, NFATC1, CAD, TFEC, ADCY7, FNBP1, INPP5D, IFT81, ABI3, WHR1, AHCYL2, MLLT1, STEAP1, ADISSP, SRGN, LOC102724971, ATP1A4, PPP3CC, JAML, BEX3, FKBP10, DENND4A, PRKD2, BOP1, ZMIZ2, MFSD6L, HLA-DMA, USP21, TAP1, KLF15, ARMCX5-GPRASP2, PBK, MBOAT2, PHF11, RFC3, FBN1, NEK3, SNTG2, BUB1, ACLY, NOM1, ZNF8, TNFAIP2, MVB12A, SF3A2, DSCC1, TOX2, NCOR2, MS4A1, CD96, TCL1A, TNFRSF18, CDKL1, IFNLR1, ZNF121, C1QB, GRIFIN, ZNF90, GGA2, TYRP1, HDAC2, RGS6, PIK3CG, NUP155, ZMYM4, MICAL1, IL2RA, PACSIN1, CD83, LTB, GRIN1, ITPR1, ARHGAP42, FOXO4, PIP4K2A, EP300, CBX7, RGS9, RAD54B, MILR1, BRIP1, SOX9, PTPN22, CCR7, MTCH2, GAS2L3, IL18R1, GLI3, ADAMDEC1, PRRG1, EIF3B, PNISR, CLEC4C, CLEC9A, FNDC1, B4GALT6, KDELR1, F5, INSYN2B, PPP1R14B, RBM8A, MYO1G, UNC93B1, FAM107B, KCNMA1, CCDC122, NOA1, RILPL1, MED12L, TYSND1, MAN1C1, FCN1, NFKBIA, KHDRBS1, FGD1, CBX1, TPX2, SULF1, KLF2, TSPYL2, DNASE1L3, SHMT2, PTPRE, MEX3A, HTRA1, FSD1L, SRPK1, ZNF708, MAP4K2, NOAZFP, ACKR1, MED30, ZFTRAF1, STK4, PELP1, HSPD1, THEMIS, CPVL, MOK, MTA3, ATP8B4, ATG16L2, SPINT2, LSP1, ERGIC3, LY9, ARHGAP27, FAR2, CTXN1, SLC4A2, RGS20, HOXB6, BTN3A1, CSF1R, TC2N, CLNS1A, PRDM8, BEND4, GPM6B, PKP4, PLXNB1, NPL, ARID4B, COTL1, PFDN6, MED24, ANPEP, NPM3, CEPT1, CCDC51, CABYR, LSM5, APOBR, NT5C3B, LBR, CCT3, ITM2A, SLC30A9, LTAP1, CTNNBIP1, MIMS2, GLCCI1, HLA-B, MAST3, MAP3K21, PLCG2, HSPH1, BCORL1, UBA2, TRMT10C, CXCR3, ARHGEF3, PRDM2, GSAP, RPS19, PLCH2, DERA, CARD8, CTTN, PHACTR1, ABTB3, CASQ1, PLEK, CEP295NL, SQOR, CHEK1, FLT4, TMA16, NACA, TRAT1, PLXDC2, FCHO1, RXRB, TUBB4A, GBP2, GNL1, HIP1R, RMND5A, THBS1, FAM78A, GNG12, CAPRIN1, CFAP97, MAST4, FKBP4, CAMK4, CABLES1, APOA5, TXLNB, AIF1L, CD180, GAPT, ARHGEF12, CHRD, VWA5A, RNF149, TRIM38, POLR3G, ARID5A, SAMSN1, C1orf162, FBXL8, CRTAP, WNT10A, KLRD1, SAE1, ATP2A3, PFN2, TRMT5, RASSF8, ZFYVE9, TESPA1, KRTAP9-7, NBEAL2, CTDSP2, RNF44, CYP2U1, TAS1R3, CD247, SUSD3, NOP56, SLC39A7, PPP1R26, LIPA, SLAMF8, TNFRSF17, POLR3D, SORCS3, TRAK2, SNRNP48, SIRPG, IL23R, TNFRSF9, PRR11, P4HTM, VPS13D, NLRP7, VAMP1, RABEP2, DOCK11, EPB41, MCM7, NT5M, ZNF267, FLRT3, DNAJC2, HK3, TBX3, UBXN2A, NAGK, CHIT1, SOCS1, VASH1, MMRN1, PDPN, HOXB5, FCMR, IL32, FOXD3, ABCB6, SELL, MAP3K14, GID8, STAT1, GLUL, FAM168B, SFRP4, MED20, TONSL, KCNA3, RAB23, MIB1, RLIM, ANKH, LARP4, EEIG1, TNC, SPIN2B, LAIR1, SAFB, ANKRD12, USP19, FKBP7, C16orf54, KCND3, PPIL3, CLDN20, SGCD, ERCC6L, GNA11, DOCK8, EMC2, RBMX, SPN, GAB3, SLC40A1, ABI3BP, HSD17B4, PLS3, ZSCAN21, DTHD1, IL33, FKBP9, NONO, FERMT3, ADAM19, PSD4, MIA2, NES, IKBKE, FYB1, RASGEF1B, TPR, ZKSCAN8, PLEKHA5, GIMAP1, CD28, AP1B1, CD274, BATF, TLR5, FAM131A, CBR1, PANK3, DIP2C, PXDC1, ABCF1, SKA3, HDAC5, GMPR, LIG3, CLUH, ATP8A1, GEN1, IRF1, ABCC1, RPS18, MRPL11, NOC3L, SOX12, IER3IP1, ILF2, ZNF385A, DPY19L4, IKZF3, VTI1A, SCN3A, RELB, POU2F2, PA2G4, IFI44, RESF1, MYO7B, PRKAG2, CYFIP2, SPG11, UBE2V2, CD80, MGLL, TSR1, FAM90A24, BIN1, CD6, PTPRC, IMPDH2, STON1, IGSF9B, SLC16A1, AARS2, USP22, METTL2A, HLA-DOB, ZDHHC21, MAGEF1, GTPBP4, DST, KHDRBS3, TLR10, CASR, NCEH1, ITPRID2, PHC3, PCGF2, ZNF554, BZW2, TAGAP, TRANK1, RPL36A, TBCA, PRKAG1, POLR1C, PRSS37, LAX1, CBL, CAPG, RASSF4, CEBPZ, POLR1A, CYBC1, MSL3, TMEM117, RRP1B, TROAP, TLL1, INTS13, LAPTM4B, DDR1, HOXB3, PRKAR1A, WIPF1, CCDC121, UBE2O, HECTD2, PAX5, TAF6, CDC42BPA, CSF2RB, ARMH1, TNK2, PACSIN3, ZNF462, PLEKHA8, ZNF696, UBL3, ST3GAL6, KIRREL1, HLA-DRB5, NR1H3, SMOC2, VCAN, LAMP5, RWDD4, MEGF8, CD4, INTS6L, CDC34, PTPN14, TGDS, SIGLEC10, FGD6, C1QC, PRSS2, DOCK7, TEP1, PMS2, SLC7A7, SSR2, ZNF358, JAK3, PPP2R5C, CPLX2, ZNF618, CD5, PDLIM2, CENPQ, TCEAL4, SLC25A28, NLRP12, ARHGAP15, IL16, LMNB2, RHBDL1, LY6G5B, TMEM69, GUCY1A1, CTDSPL, PARVG, HAUS5, NTRK3, PSTPIP2, NAT10, CS, C1S, PIK3C2A, RELN, EFEMP1, ADAM28, XRCC2, CCR2, PYM1, PYURF, PKMYT1, ZNF322, UBE2C, C8orf48, CSNK2A1, C12orf76, FAM20B, LPAR5, KIAA0040, CYBA, RHOH, ZNF664, CD74, PAQR7, TMEM14C, CBX5, IPO7, CCT6A, HOXB8, PTPN7, SLC35G1, RPL29, ZNF639, AP4B1, CERS1, CROCC2, P2RX5, FAM20A, CAMSAP2, CSF1, HLA-DPB1, PCGF6, MEPCE, CENPF, ZNF704, RAVER2, CARM1, NPM1, TMC6, MRPL37, DIRAS1, PSMB9, CAMK2G, FMNL1, NELL2, CENPV, S1PR1, SULF2, PAK1IP1, RPS15, UTP11, REXO4, GCDH, ATAD5, CLNK, CALU, DSTN, PKHD1L1, KIFC1, TBKBP1, HSPA12A, ZNF543, ZNF626, LYL1, PGBD1, CDC14A, CD2AP, CD34, CLIC2, AKR1A1, TIFAB, LIN7C, DGKA, SLC9A7, UBAP2L, TNFSF10, FMNL3, HK2, PCMTD2, CETP, PTGER4, SLC35B2, DHX40, TNFRSF10A, IL10RA, RAB8B, MTMR8, NOL11, BANK1, DHX16, UBASH3A, TOP1MT, XPO7, TNFRSF13B, ZNF226, CARD11, KPNB1, IFNG, RABGAP1L, FLRT1, GLCE, TTC24, NECTIN3, ANKRD29, ZKSCAN1, OCIAD2, DHX33, PLA2G2D, DVL1, MAP3K9, BIN2, ZNF621, YAE1, SLC8A3, FTL, TUBA4B, HILPDA, UBQLN4, KDM4C, TLR7, FOXP4, PLA2G7, PANK1, PFDN4, NUP153, MRPS18B, ZNF101, MUC16, MEA1, ATF7IP2, SMARCC1, PTK2, MYO19, PLCB2, ODR4, SARDH, WASL, KLHL9, MAN1A1, MMUT, CRISP1, PKM, WDR43, SIPA1L1, ZBTB18, TJP1, PRP4K, PDE4DIP, SLC19A2, LYPLA1, IL17D, MCM3, GTF2IRD1, TXNDC11, FANCF, IQGAP2, SOX6, GPR55, CNOT6L, ATM, JAK2, LINGO3, PAPLN, FLOT1, TMEM156, PTPRZ1, ITK, RNF207, SCUBE3, SF3A3, RASSF5, LYN, DBN1, VMA12, SLC38A1, RAC1, PTPN6, SUMF1, SKIC2, SNAP91, NUMB, SARS2, STK17A, TEAD4, TWNK, TRPM6, C8orf33, SNX27, DXO, SLC19A1, PPP1R16B, MPZL3, TOM1L1, TEAD2, DVL3, URM1, TBC1D22A, GMNN, TBL3, PLK4, EHMT2, AZI2, FCER2, SAAL1, SELPLG, MYH11, SPIB, CTC1, GNA14, RHOF, SLC29A3, TRABD2A, CTBP2, SPRY2, NCAPG2, TUBG1, BRAP, CD300LF, KBTBD6, EPPK1, DOK2, MMP17, ZNF197, ACVR2B, HLA-DQA1, CCNB1IP1, MYD88, SSBP1, TLR4, TXN2, VAV1, COPS6, GCNT4, MYC, CGREF1, GALC, TNFSF11, PLAC8, POLR2F, RHBDF2, TRAF3IP3, RAP1GAP2, DCLK1, SFRP2, KHNYN, STAB1, NT5DC3, NSMCE2, FZD3, LPGAT1, BLK, AP1S1, MANBA, TEAD1, BRD9, TRIB2, TCEAL9, NOL7, WDR35, UBE2G2, C2CD2, PCSK7, EIF3E, TNFRSF25, SETX, DPEP2, NFKB2, TYMS, LYRM4, COL14A1, BLNK, CCDC47, MAP3K5, CDK5R1, JAK1, ATXN7, PYHIN1, PDAP1, DDHD1, BPIFB2, CTNND1, RSAD2, ERN1, UCHL5, VCAM1, NUAK2, TMEM154, SPIRE1, ESCO1, KMT2A, HLA-E, FCRL6, DEAF1, METTL6, LBH, RB1CC1, DIAPH1, WDR46, DOP1B, CXCL13, RFNG, HOXC10, TRPM2, SETDB1, IL2RG, GPR171, LRRC58, XCR1, TCIRG1, POLE2, TRO, LIFR, NBPF6, TIMM44, UCN, POLI, ZNF619, WDFY4, EMB, RANBP9, NLE1, NHP2, C19orf25, ICAM2, PPP2R5D, DNAH14, METTL16, DPYD, ZNF184, SIGIRR, XRN1, PRKD1, CAMK1D, NFATC2, CCM2, NAA20, MTMR4, FCRL1, MEOX1, RNF8, GPR68, SYK, GGH, NFKBID, ABCC9, ANXA6, ERMN, SLC12A6, FAAH2, ENAH, P4HA1, RECQL4, TTC22, ANKRD13A, GNG4, ARHGEF6, NME1, TNIP1, CD1C, TLR9, SMYD5, PLEKHO1, ZNF768, BIRC3, CCN1, CD27, SLC9A3, SUSD6, CRIM1, EIF4EBP1, AGFG2, DGKZ, CDK2AP1, CARMIL2, PDCD11, LLGL1, CIITA, GPX1, STEAP4, CD53, KCNT2, CD163, PITPNM1, ENTPD1, ZSCAN9, NFAM1, SYNGR1, PACRGL, SLA, PPP5C, FAM153A, THBD, ADH1B, SMPD4, RPL38, CHAF1A, PARP14, GRSF1, ARRB2, DUSP15, PATJ, ZMYND19, PUF60, KIAA1586, TRMO, PLXNA4, SLC6A15, SLAMF7, VIRMA, PFKM, IKZF2, FBXO9, NKG7, PRAME, SERPINB9, LCNL1, FEM1B, AHCY, NUDT3, RNASET2, LZTS2, URB1, IQSEC1, ARHGAP9, BAG6, P2RX1, ZCCHC17, CD8A, MEGF6, LYAR, PRKDC, ZNF397, CD38, MBD4, NCOA3, SH2D1A, FAM8A1, RASL10B, EML4, MYCL, RUBCNL, BTN3A2, ENG, MTCL2, PPFIBP1, LILRB4, ARHGDIB, RHOT1, DBF4, APBB1IP, MACF1, BTG2, ALOX5, ARL4C, BPHL, ZNF343, TTYH1, TTC39C, KLHL14, CDC42BPB, WAS, ZCCHC10, LIN7A, HSP90AA1, IKZF1, TSPAN6, NRBP2, RAB31, KAT2A, TRIM41, ARMC1, MAK, SLC22A3, APOL6, TBC1D9, CEACAM21, VAPB, TNPO2, PARVA, PRKD3, SYNPO2, MAFG, NLGN1, PLEKHG1, NEBL, MTX2, AIMP2, STRAP, PTPN12, CSNK2A3, GLIPR1, STK26, SLC16A13, NRAP, WBP11, CYTH1, NTNG2, TMEM80, SLC1A2, HSPE1, LRP6, MED23, GNLY, CD2, NRN1, CNN2, AGO2, RUNX1T1, SLC25A23, MYCBP2, SPOCK2, RPS6KC1, ERAP2, TSPAN33, NRP1, FGD4, RAB37, GP6, CDK4, RAI2, EVL, RNF2, FAM78B, IL12RB1, RPS8, WASHC4, SLC16A7, FKBP15, SOCS3, KDM1B, IL27RA, R3HDML, EXOC3L4, TNR, XPOT, AKAP13, C11orf21, CELSR2, RIC3, AGBL5, PRDM1, ABCA7, RBM48, FANCB, WDFY2, SGCA, NFKBIL1, PCNX2, GTSF1L, C1QA, HERPUD1, TENT5C, POMGNT1, YIPF3, FGD2, ITGB7, HLA-C, FXR1, CORO1B, SOX5, ZEB1, KCTD20, CA6, TANC1, CDH19, DOP1A, SENP3, PAX9, CFHR1, FGF7, DAB2, EFHC1, UNG, DAPP1, NEK2, ADRA2A, DYNC2LI1, MCTP2, CTSD, NF1, RGS14, ZNF112, FCRL3, RNF19A, CCDC167, CFH, NT5E, USP15, ESF1, TRAF7, GAR1, SYNE1, RNF43, CLEC2D, SCML4, CCDC186, ATP6V0D2, TMTC1, CDYL2, TSHZ2, ARHGAP30, MTSS2, PSMD12, ZAP70, HLA-DRA, ENTREP3, SAMD9L, NUGGC, SECTM1, IDO1, FOXO3B, PCED1B, NOP16, ITGA6, SHE, UQCRH, PLBD1, ETV5, ZNF70, RRP36, SNRPE, SLC25A39, DYSF, C18orf54, CCDC34, CBFA2T3, SLC35B4, WRNIP1, IL2RB, UTP4, RCSD1, SP140L, PTK2B, SLCO2A1, LILRB1, PAFAH1B3, HPS1, GJC1, SIDT1, STK24, OR56B4, CRYBG1, RUVBL2, MKS1, CHP1, MITF, PARD6G, GPR153, DOCK10, GPR161, FASLG, CADM1, GPR180, ST13, UACA, RASSF2, SYNE3, BTBD2, RUFY4, TICRR, TRIP13, NAE1, TFB2M, FBL, SPRED1, HNRNPR, PALB2, HOXC8, PWWP3A, NUP210, LRP3, CD22, TNFSF14, IPO5, SYTL1, EI24, FGD3, PIK3R1, ACSL5, IL4R, ADAMTS10, LAT2, SAMD12, THRA, LRRN2, CENPX, OSBPL3, ITGAX, PHB1, CUL7, CXCR4, MYH9, TRAF3, LAMA3, RUBCN, CREB3L3, ABCD2, SORL1, TXNIP, HAVCR1, CDH11, BAIAP2L2, CYBB, ARAP1, ICAM3, KDM7A, TMEM98, IARS2, HLA-DQA2, FCGR2B, OR52B6, MCRIP1, ARRDC5, NID2, PRF1, ADAM8, EIF4H, NELFA, SEMA4A, PHF14, CASS4, RPL8, IL24, RBM28, CD24, SFI1, NAB2, SDAD1, SLC35B3, STMN1, HDAC9, HNRNPM, CD40, CDC42SE2, ADGRE1, STXBP2, CYTIP, CCDC43, SORCS1, CYC1, MXD3, CLDN12, NSUN4, YWHAQ, ADAMTSL1, ZNF792, LAPTM5, MRI1, EPHA1, SHBG, UQCC2, IL18BP, DUSP4, CD209, LCK, C3, LCP2, PFAS, FGL2, BOD1, MELK, DPY19L3, PDE7A, TLR8, PTGES3, TBC1D1, CCL19, C1orf21, CASP8, STIM1, IFNGR1, NAXD, IGLL5, POLD2, DTX3L, BFSP2, ABLIM1, PLA2R1, ANO9, SP110, PNPLA6, GATA3, GSTA4, SLC39A6, RAB11FIP1, NUF2, GPSM3, KLHDC3, CUX2, TCF4, ICOS, P2RY10, AMIGO2, PPFIA4, CD37, MGAT4A, UCP2, RTN1, UTRN, NCAPD2, FBLL1, CDC26, ATAD2B, RORA, HOXC6, PTPRJ, ARAP2, DNMT3B, SLC46A3, TIMM13, TRIM2, RCN2, GIT1, PIK3IP1, PATL2, KDM5B, ZCCHC9, SP140, PTDSS2, TRIM69, PIM1, ADCY6, SP4, SMCHD1, KCNC3, STK17B, ATAD3A, RFFL, JADE2, ARHGAP5, TLR1, AP3M2, NINL, TGFB1, PRRX1, HLA-A, CXCR5, OR2I1, GIMAP6, CD244, MAN2A1, TRIM28, EXO1, EPHB2, MRPS35, PRRC2A, TTC39B, ISG20, RFTN1, MYSM1, REL, RRP15, BBC3, HPS4, NRSN2, INPP4A, PHOSPHO1, IFRD2, TRAP1, MZB1, SNRPD1, RFX5, TMEM237, PKP2, HECA, RIPOR2, TMEM176B, TET1, CUTA, LGMN, ID3, HAUS3, STK33, PTPRO, SLFN12L, BMPR1A, PIM2, CNTRL, DDX21, AKNA, PIP4K2B, CSMD2, RPF2, CR1L, TLCD2, ZNF625, PSAP, SLC15A2, EIF4G1, PBX2, NABP1, RAC3, ZNF469, MAPRE2, AZIN1, MS4A6A, ABCE1, HOXD8, ZDHHC2, MORF4L2, KIAA0319, CCDC138, TFDP1, S1PR4, SMO, ASAP2, ANKRD52, SPAG5, OBSL1, TLR6, ILF3, CBX3, MYO10, GIMAP7, DOCK2, ANKRD13B, KLHL5, GAB1, ELF4, HACD4, FKBP5, SH2B3, HYCC1, DDX42, UGGT2, RPS6KA1, TNIP3, HMCN1, CBX2, PTAFR, KCNK6, PTPRA, SLC38A11, PGGHG, CNR2, CA8, ANKRD40, HCK, XPO5, ZBED11, SH3BP5, SAMHD1, KCNQ1, NCR3, RASA2, PRR33, TNFRSF10D, PUS7, CACNA2D3, SLAMF1, CGAS, DHRS9, TRIM22, ZC3HAV1L, STK11, BSG, AOAH, LURAP1, TMEM97, WDR12, SVEP1, SMAP2, SDHAF3, QPRT, ZNF831, TNFAIP3, RPL30, BMAL2, NR3C1, IL17RA, B4GALT2, SNX25, ADAM9, GAK, LSM14A, HTR3A, ASPH, HAVCR2, SLC8A1, CLU, TIMM9, CBX8, DTX1, P2RX7, FCHSD1, CLK4, HMGB3, ARL11, NHERF1, OSCP1, CCT8, ITGAM, PLD4, MRPS23, DENND3, HSP90AB1, SYTL3, LDHA, MEX3D, FAM193B, LRRK1, ARMCX1, ZBED2, HACL2, LIX1, SPART, KCP, SLIT3, ITPR2, LST1, CD82, MFSD1, COL19A1, RMC1, CDCA3, USP37, HSF5, ARHGAP39, IRX5, TTC7A, GPR65, DAZAP1, ZNF749, ASPNAT, CD19, DNAJC9, BCL11B, HVCN1, ARNT2, CLSTN3, CTNNB1, VWF, PEX19, USP20, SP100, CD3E, RASSF6, ALPK2, PARD3, CTSW, MPP7, CACNB3, PODXL2, CTSF, CP, ARRDC2, RPRD1A, PZP, MORN2, TMEM71, PPP3CB, LYZ, SERPINH1, DHX34, RRS1, IPO13, BRD2, ABCC3, SULT1B1, AGPAT1, VOPP1, GIMAP8, CD48, SCAMP2, ACSM1, HTR7, WDR90, SRGAP3, PIAS1, PAICS, ENAM, MRPS33, HCLS1, ARHGAP25, CAPZA2, FYCO1, TIGIT, RPL7, HACD3, FCHSD2, NXPE3, DACT2, DNAH9, RAI1, CD8B, HEG1, PTPRM, CD200R1, BAHCC1, IL7R, ZFP36L2, KLHDC10, P2RY13, SEMA4C, CD3D, PCF11, LY75, NARS2, PIK3R5, RAC2, CLCN3, LRIG1, BTBD3, RUNX1, SLAMF6, DYNLRB1, ATP5MF, EIF2AK1, ROR2, MARCKSL1, BHLHA15, GBP5, MACROD1, SEPHS1, ZNF532, TULP3, ITGB2, CD7, PREPL, SMIM5, SPI1, SLFN5, AKR1C8, EIF5A, GLP2R, NELFE, IL15RA, CACNA1I, MMP9, ERBB3, KCTD3, PSMG4, PPAT, SRPK2, RAB9B, CD69, RHOBTB3, CCL22, LZTS1, TAS2R40, ARHGAP4, TMC8, CPED1, GPATCH4, FOXRED2, GIMAP2, MRPS10, RLF, NCF1, LRRC61, ZBTB10, EAF2, CUL4A, KHDRBS2, BCL11A, UTP25, CCHCR1, LRRC18, ANGPTL3, SUPT3H, HNRNPA1L2, CD79A, RIF1, MDH2, LRRK2, RXYLT1, E2F1, SAMD3, TRAF1, FOXK1, ABCG1, IGSF3, HOXB7, HLA-DOA, KCTD12, EEF1AKMT3, TBC1D16, HSD11B1L, EBF1, GUCY1B1, WIZ, ZC3H7A, PRDM14, MPEG1, GEMIN2, ABCB1, HACD1, PSMB4, FUCA1, ZCCHC14, CDK16, ARHGEF1, PPARG, CENPU, CBLN3, LRBA, FOXP1, KIF21B, CDC5L, FAM161A, STMP1, NLRP8, CMIP, GBP1, CEMIP2, MXI1, ADCY4, HOXC9, HOXA6, KLRC1, MUSK, PNRC1, NFYA, STAT4, ANKRD22, SYNGAP1, SUN1, AGAP2, SLC43A2, MAP4K1, RBBP8, C8orf88, GBP4, PDCD1, TTC13, TRPM4, ST8SIA4, FMO3, RAPGEF1, SSTR3, SLFN14, SBF2, RCC2, MEIS3, CTSH, ITGAL, ELOVL2, CDC25C, UBA7, WNT9B, DDX50, SEMA3C, FOXP3, MYO1B, TMEM131L, NOLC1, QSER1, ERICH3, DNAH1, PARP15, ANAPC11, SOCS6, MPHOSPH9, ACO1, ZNF713, ADNP, PIK3CD, PTK7, COL4A3, MXRA5, RELT, APH1A, RAB40B, IGSF11, RAN, TMPRSS3, ELMO1, PARP12, FUT7, PYGM, BICDL1, MRPL10, MBNL1, ADTRP, EFR3B, MYO1F, SLC13A5, ISYNA1, LNPEP, ATP6V1B1, GMFG, CCT2, ERCC6, COA7, PTAR1, MAP3K8, OSCAR, GATAD1, TATDN3, SHISAL2A, ABITRAM, ELAVL1, ARHGAP36, ERLN, MCM4, HS3ST2, GCFC2, SSH2, GBGT1, IL15, UBXN8, MDC1, DNM2, CD52, MYL6B, HS1BP3, PLK2, ADAP2, PTGDR, CADM3, SLA2, LRPPRC, CHI3L1, POLDIP2, TFRC, MSI2, CTLA4, ALDH2, PYCR1, CSPP1, VPS25, GBP3, CCDC88B, ADGRE5, KLHL3, IMPACT, ZC3H12D, TXK, EFNB3, LFNG, PHB2, NLRC3, PIK3AP1, L3MBTL3, HSF4, ASPM, ATAT1, TYMP, ZNF205, CD47, VPS13C, PACS1, TIMP2, HAUS1, SNAI2, TTN, RBBP4, TNFSF8, BCL6, DDB1, ACE, MTMR2, FCRL2, SMARCA2, SASH3, CX3CR1, PLA2G4C, IQANK1, B4GALT1, CKAP5, DNAL4, PLEKHM3, E2F3, FAP, VSIR, LILRA4, VAT1, CASP10, TUFM, IRF2, ENTR1, NAV2, CNP, SNCA, CLEC17A, NARF, FMO2, SIGLEC8, RING1, PI4KA, RBP2, XBP1, PRKCB, HMCN2, GIMAP4, VAX2, WNK1, ARL2, ARHGAP35, GLI1, ALX1, PREX1, PHLPP1, MYO15B, FANCE, CSKMT, MTCH1, KIF2C, ZYX, KMO, AAK1, POU2AF1, APOBEC3G, PARM1, SYNRG, INTS14, COL3A1, DRC4, PLCXD2, EDNRB, TMEM176A, LMAN1L, ANK1, RPS5, PRSS21, DUS1L, RTTN, CTSS, DOK3, KDM1A, SOX4, PRAM1, HERC1, PKD2, BTLA, TUBG2, AIRE, CD226, CEP131, ATF6B, LCP1, ACTA2, IRF3, IQGAP3, HRNR, SLC6A7, ILDR1, LARP1, MSTO1, ZIC4, FUBP3, BCL2L2, ERAP1, IL4I1, ZNF282, AMPD3, AURKB, KCTD15, SEMA4D, THEMIS2, PDE1B, OTULINL, MLKL, TOPBP1, CBLB, CXCL9, MVP, TBCE, NOP14, ZBP1, GZMA, JCHAIN, LMTK3, GRK2, GNL3, HIBADH, RO60, CYLD, RFC2, RIOK1, SLC4A8, TTC9, VAMP8, MAF, SFMBT2, NPW, CXCL12, AK6, SLC13A3, IL17RC, NANP, EPSTI1, KYNU, HLA-DQB1, LRRN4CL, UQCRHL, ZNF366, ZNHIT6, GATD1, RAD21, ZBTB26, VPREB3, DENND2D, APOL3, AK2, FLI1, TBC1D7, EZR, RASGRP3, HLA-DRB1, ZMYM3, ANLN, PTTG2, TUBB2B, RBM12B, TENM4, CISH, NDUFA5, NOL4, HIVEP3, SSRP1, TMEFF1, SLC25A45, UBE2E3, SH3TC1, CCND2, ZNF146, SOX10, OSBPL1A, FCER1A, ELFN1, MCL1, LIMK2, KIF13A, FARSA, SCRIB, IL21R, PARP9, SELP, B2M, GPALPP1, ANTXR2, ANK3, GTF2H4, BTG1, HSH2D, GRAMD1B, ARPC2, LRFN4, UROD, FCAMR, GPR183, CCR5, IFT88, EXOC7, LGALS9, NBR1, EHD1, BMAL1, MTMR14, ITSN2, GPC2, TMSB4X, CYB5R5, HOXD13, PTCRA, PLCL2, SRP68, CCDC141, C1R, EIF3I, UBE2Q1, DEPP1, CD163L1, ADGRA3, SIGLEC1, HIVEP2, AIM2, SH2D3A, SPTBN2, RASAL3, MRPS16, ZNF683, HS3ST3B1, PTGDS, ALKBH2, S100Z, GNGT2, DYNLL2, CCDC14, SNX20, LDLRAD3, STAP1, TNF, SLC9A9, SYBU, AHSA1, NOD2, LAMP3, TSEN2, PSTPIP1, BCAN, PARP8, SETBP1, UTP20, IL4, TUBA4A, LNPK, OAS2, BRCA1, RGS12, CFLAR, SLC38A5, LPXN, PIK3C2B, FGR, ARHGAP17, RBM47, YWHAE, ZSCAN18, ZNF584, RGS7, PSRC1, FAXC, MCUR1, CASP1, VNN2, NLRP1, LY86, KCNK2, ARMC6, DNAAF5, ARL16, ANKRD50, CFAP298, NLRC5, CDH23, TRAF2, POU2AF3, HLA-F, PLAT, TGFBR2, GIGYF1, CETN3, CTSC, COL4A4, PLB1, UBE2T, CKMT2, COBLL1, RPLP0, KIF3A, MAZ, PEF1, DEF6, RNASE6, ST14, FLT3, SSR1, ALS2, GPA33, VPS26A, STK10, WNK4, CCL21, IFIH1, MALT1, ASCC3, SPP1, BCHE, BTAF1, TLK2, NCKAP1, CHML, MFNG, TOX, TOP2A, FBXO17, ADA2, ARIH2, PCNX1, NCKAP1L, SEMA7A, SLC15A3, PEMT, STXBP1, TBXAS1, ZNF80, IFT22, NKAIN1, SMARCA1, AKAP8L, MRC1, CHI3L2, MAP4
